Gene lists read by software from the paper's tables and supplementary files (Rummagene). Names were converted to human gene symbols, whatever the organism studied; row order is not kept.

Genes (5): CD8A, CD4, FOXP3, CD163, SMAD3
Column: CNR2-8-e70394.nxml-TABLE_2-Unnamed_0

Paper: PMC12585284
